Paper: PMC12197372
Source: Rummagene, which extracts columns of genes from supplementary tables. Genes are given as human symbols even where the study used another organism, and not in the table's order.

Column: vetsci-12-00579.nxml-Table_1-Gene_Name
Genes (6): ACTB, CYBB, HMOX1, NFE2L2, NQO1, TNF
